Source: Rummagene, which extracts columns of genes from supplementary tables. Genes are given as human symbols even where the study used another organism, and not in the table's order.

Genes (15): AARSD1, ARF1, CDS1, KDM4B, MKS1, PHLDB1, PIK3CB, PPP2R2B, RABEP2, RSRC2, S100A11, TAT, TCF4, TEC, ZFAND6
Column: 41593_2022_1161_MOESM2_ESM.xlsx-Table_S3-Unnamed_488

Genes (14): ABI2, CCDC78, CDX2, CEP89, HAT1, HSPA8, KDM5C, MYD88, NEMP2, SHD, SLFN12, SNRPB, TTC19, YAP1
Column: 41593_2022_1161_MOESM2_ESM.xlsx-Table_S3-Unnamed_489

Genes (15): ACRBP, ARCN1, ARL4A, CEBPD, DHCR7, FOXRED1, GGNBP2, KDM6B, KLHL9, PPP1R14B, PURA, SLC38A5, STXBP3, TOP1, ZNF738
Column: 41593_2022_1161_MOESM2_ESM.xlsx-Table_S3-Unnamed_490

Genes (15): ACTN4, ADA2, FAM107A, FOXP2, GJC2, GSS, IQSEC3, MFHAS1, NSDHL, PLAGL1, RGS14, RNF122, SELENOP, SMAD5, UGCG
Column: 41593_2022_1161_MOESM2_ESM.xlsx-Table_S3-Unnamed_491

Genes (14): ADAM18, CD163L1, CELA1, CXCR4, FZD5, MAD1L1, MAN2A2, MINK1, PSORS1C1, RCAN1, RXRA, SIAH1, SLC12A5, ZNF395
Column: 41593_2022_1161_MOESM2_ESM.xlsx-Table_S3-Unnamed_492

Genes (15): ADAMTS7, ANO9, CD163, CDC34, CELF5, COL4A1, DPP8, GRIN2B, HADH, LIMK2, MGAT5B, PPIL4, PRRT2, RNF20, SYVN1
Column: 41593_2022_1161_MOESM2_ESM.xlsx-Table_S3-Unnamed_493

Genes (14): ADGRG6, ADORA3, AGAP2, ATP7A, CELSR3, CLNS1A, CROCC, DGKZ, KLC1, MMP24, NOTCH1, PAPSS2, SETD4, ZNF669
Column: 41593_2022_1161_MOESM2_ESM.xlsx-Table_S3-Unnamed_494

Genes (15): AASS, AK1, BCAT1, CENPC, CNBP, GALC, HAGH, MTOR, NEK3, PLTP, SAFB2, SNTB1, TECPR2, TET3, THBS1
Column: 41593_2022_1161_MOESM2_ESM.xlsx-Table_S3-Unnamed_495

Genes (14): CEP290, ETV5, HSPA1B, IL1RAPL2, MED13, MED23, NR1D1, PLCE1, RUFY1, STK38L, TGFBR2, UBXN4, VSIG4, ZMAT5
Column: 41593_2022_1161_MOESM2_ESM.xlsx-Table_S3-Unnamed_496

Genes (14): ALMS1, ARID2, ASPM, ATP1A3, CEP350, CNOT1, HMBS, LRAT, MED13L, PSMB10, SART3, SLC35E1, STAT4, ZIC3
Column: 41593_2022_1161_MOESM2_ESM.xlsx-Table_S3-Unnamed_497

Genes (15): ADORA1, AP3D1, ASGR1, ATF1, CEP192, CEP57, CHPF, FAM186B, KDM5D, LGALS8, MED14, MPDU1, SLC22A5, VBP1, WNT2
Column: 41593_2022_1161_MOESM2_ESM.xlsx-Table_S3-Unnamed_498

Genes (14): AIFM1, ARHGAP21, ATP2B4, CCNB1IP1, CES1, DDIT4, KRT82, MED16, MOCS2, MXRA7, PIEZO1, PYCR1, SPAST, TRMT2A
Column: 41593_2022_1161_MOESM2_ESM.xlsx-Table_S3-Unnamed_499

Genes (14): ASB14, C1orf159, CETP, CNOT6L, ELAC2, ERGIC3, IL11RA, KCNJ11, MAGED1, POLR1C, PRNP, SBK1, TBX1, ZC3H10
Column: 41593_2022_1161_MOESM2_ESM.xlsx-Table_S3-Unnamed_500

Genes (15): B9D1, CFH, FBP1, KRCC1, MAGI2, MEIS2, PKN1, PSPH, PTTG1IP, SLC52A3, SMARCC2, TOR1A, UNC45A, VPS53, ZFX
Column: 41593_2022_1161_MOESM2_ESM.xlsx-Table_S3-Unnamed_501

Genes (12): AASDHPPT, ADGRB3, CCT7, CFHR1, GLB1, KDM3B, MTSS2, SFRP5, SLC27A3, TEX264, TMEM138, XPOT
Column: 41593_2022_1161_MOESM2_ESM.xlsx-Table_S3-Unnamed_502

Genes (15): ADGRV1, ATP5F1D, BABAM2, BCHE, CFLAR, DYM, MBD5, NAT10, PDE4DIP, ROM1, SAMD4A, SAXO6, UBE2A, UBLCP1, UNC80
Column: 41593_2022_1161_MOESM2_ESM.xlsx-Table_S3-Unnamed_503

Genes (15): ASCC3, BEST3, CEP135, CEP290, CHCHD10, CREB3L2, GNA12, LTBP1, MICAL2, PPARG, RDX, RFX6, RPS23, UCK2, ZNFX1
Column: 41593_2022_1161_MOESM2_ESM.xlsx-Table_S3-Unnamed_504

Genes (15): ATP6V0E1, BIRC6, CD83, CHD1, CRPPA, DHCR24, EPYC, GGPS1, GNB5, MAST1, OPLAH, RAB18, SIRT3, SMARCD1, TXK
Column: 41593_2022_1161_MOESM2_ESM.xlsx-Table_S3-Unnamed_505

Genes (13): ABCA3, ACBD4, CA8, CCDC136, CHD2, CHRNA2, DAPP1, DNAJC21, GSKIP, IKBIP, KRAS, MAST2, OLIG1
Column: 41593_2022_1161_MOESM2_ESM.xlsx-Table_S3-Unnamed_506

Genes (15): ACOT9, BAX, BCKDK, CACNB4, CATSPERG, CDH2, CHD3, HMCN1, ITPR3, L1CAM, LGALS3BP, MAST4, NUP37, STAM, XPO1
Column: 41593_2022_1161_MOESM2_ESM.xlsx-Table_S3-Unnamed_507

Genes (14): ALDH1L2, CHD5, CPNE3, CUEDC1, F2, KCNJ15, MACF1, MFSD8, MKS1, MROH7, NBN, PIGA, RANBP2, TNFRSF13C
Column: 41593_2022_1161_MOESM2_ESM.xlsx-Table_S3-Unnamed_508

Genes (15): C2CD3, CHD7, CLP1, COL9A2, CTSZ, MAP1A, MCM5, MYO16, PEX3, PRDM2, QSOX1, RBM4B, ST3GAL6, TCP11L2, TMEM87A
Column: 41593_2022_1161_MOESM2_ESM.xlsx-Table_S3-Unnamed_509

Genes (15): ALAS2, AMT, ANAPC5, BRD1, CASP7, CHD8, GSDMD, HELZ, KCTD20, MACF1, MAP1B, NPHP3, PAX6, RBM15B, STKLD1
Column: 41593_2022_1161_MOESM2_ESM.xlsx-Table_S3-Unnamed_510

Genes (15): C2CD5, CD5, CHGA, DPP4, KIF5C, MAP2, MIB1, PBX2, PSPC1, PTPN4, RABL6, RTL6, SACK1G, SETX, ZNF609
Column: 41593_2022_1161_MOESM2_ESM.xlsx-Table_S3-Unnamed_511

Genes (15): BAIAP2, CACNA1S, CHGB, DYNLT1, EXOSC3, HSD11B1, IL4R, KCNC3, LIPE, MAP4, NR3C1, PRKAR1A, RHBDL3, SARM1, STARD13
Column: 41593_2022_1161_MOESM2_ESM.xlsx-Table_S3-Unnamed_512

Genes (13): AUH, BCAT2, CAD, CHI3L1, GK, LTA4H, MIB1, MOB3C, NBEA, PPP1R26, SCN8A, ST8SIA2, TOPORS
Column: 41593_2022_1161_MOESM2_ESM.xlsx-Table_S3-Unnamed_513

Genes (14): CAMSAP1, CHI3L2, EZH1, GGT7, HTR2A, LRP10, MINK1, NEK3, NUDC, OPRL1, PDP1, PEX2, PRRC2A, SRGAP1
Column: 41593_2022_1161_MOESM2_ESM.xlsx-Table_S3-Unnamed_514

Genes (15): ACACA, ASMTL, CGNL1, CHKB, DBT, HAGH, ITM2B, MAPK1, PPM1H, RECQL, RELA, SEC62, SLC35A3, TRIM69, ZNF550
Column: 41593_2022_1161_MOESM2_ESM.xlsx-Table_S3-Unnamed_515

Genes (15): BCKDHA, CHN1, CIT, DGKG, EGF, GRAMD1A, INTS6, IRF9, MAPK4, MYOM2, NMNAT1, PIGQ, RANBP1, SH2D1A, ZNF746
Column: 41593_2022_1161_MOESM2_ESM.xlsx-Table_S3-Unnamed_516

Genes (14): CAPZA1, CHN2, CLCA2, DAPK2, DIAPH1, DLG4, FOXE3, HOMER1, MAPK8IP1, MOB1A, NALCN, NMT1, SLC35A1, ZCCHC12
Column: 41593_2022_1161_MOESM2_ESM.xlsx-Table_S3-Unnamed_517

Genes (14): ANAPC13, CHRD, CLCN7, DLGAP2, KCNC3, LYG1, MAPK8IP3, NOL3, PCCA, PPM1D, QDPR, RPS6KA5, TIMM17A, TINF2
Column: 41593_2022_1161_MOESM2_ESM.xlsx-Table_S3-Unnamed_518

Genes (14): ARL1, CHRM1, CNGB1, COG1, HSD17B6, IL10RA, KMT2D, LPGAT1, MAPKBP1, NUDT2, NYNRIN, RNF170, SLC25A35, TELO2
Column: 41593_2022_1161_MOESM2_ESM.xlsx-Table_S3-Unnamed_519

Genes (15): CHRM5, CNOT6, DORIP1, FUT8, GALNT10, GPR137B, LEF1, LRIG3, MANBA, MAP3K12, MOB1B, PRKAR1A, TMSB4Y, TNKS2, UBR1
Column: 41593_2022_1161_MOESM2_ESM.xlsx-Table_S3-Unnamed_520

Genes (13): CHRNA4, CNPY2, DHX36, FRMD8, GLI3, GRPR, HINT1, KLHDC1, MAP4K4, MICB, ST20-MTHFS, ST6GAL1, TXNRD3
Column: 41593_2022_1161_MOESM2_ESM.xlsx-Table_S3-Unnamed_521

Genes (14): ALG6, CERK, CHRNA7, COLEC12, DLX1, ESR2, FOXG1, INPP5E, IRF9, MBP, NAGPA, RASD1, RHOBTB2, WBP1L
Column: 41593_2022_1161_MOESM2_ESM.xlsx-Table_S3-Unnamed_522

Genes (15): ALPL, CHRNB2, CPA4, HDAC8, MAD2L2, MT1M, MYT1L, PEPD, PIK3R1, PLCB1, PLEKHH1, RPS6KA3, SLC12A9, SNRNP35, TBP
Column: 41593_2022_1161_MOESM2_ESM.xlsx-Table_S3-Unnamed_523

Genes (15): ACSBG1, ACTN1, ACVR1B, ARHGDIB, CHRND, CSAD, GPR132, GTF2I, IGSF1, KMT2A, PARP10, PEG10, RCN1, TMEM237, YY1
Column: 41593_2022_1161_MOESM2_ESM.xlsx-Table_S3-Unnamed_524

Genes (14): CCNK, CHST10, CSTA, DICER1, ERC1, HIVEP2, RANBP9, SAXO6, SLC17A5, TBCE, TDP2, TMEM216, TSPYL1, UBXN2B
Column: 41593_2022_1161_MOESM2_ESM.xlsx-Table_S3-Unnamed_525

Genes (15): APOBEC3H, ARID1A, BBS10, CHST12, CYP4F12, GBP1, H3C10, HLA-DQB1, KMT2C, MVP, NSG1, RAB40B, RASGEF1A, WARS1, ZDHHC18
Column: 41593_2022_1161_MOESM2_ESM.xlsx-Table_S3-Unnamed_526

Genes (14): AFF2, AGRP, CHST5, CREB1, CYP4Z1, DYNLT3, GNG12, HSP90AA1, KMT2E, MED12, SOX12, TES, TTYH3, ZNF765
Column: 41593_2022_1161_MOESM2_ESM.xlsx-Table_S3-Unnamed_527

Genes (15): ACBD6, AHI1, AKT1, CIAO1, COL9A3, DCAF11, FKRP, LY6E, MEF2D, POLG, SCRIB, SLC25A4, SLC7A7, TMEM63A, TSNARE1
Column: 41593_2022_1161_MOESM2_ESM.xlsx-Table_S3-Unnamed_528

Genes (14): CIB4, DCAF4L2, DCHS1, DOCK11, GPR19, HEBP2, KRTAP5-1, LRRC17, MYO5A, SCN1B, SPAG1, TRIM10, TRPM1, UBE2J1
Column: 41593_2022_1161_MOESM2_ESM.xlsx-Table_S3-Unnamed_529

Genes (14): CIITA, CUX1, DCAF5, EIF3B, GP9, H3-4, IFT74, MAP2K3, MYO10, NETO2, POLR1A, RYR3, TNFSF13B, ZNF175
Column: 41593_2022_1161_MOESM2_ESM.xlsx-Table_S3-Unnamed_530

Genes (12): APPBP2, CAPZA2, CDC45, CINP, DDB1, DDT, DLL4, MYO16, RAI1, RLIM, SAMD4A, TRIM25
Column: 41593_2022_1161_MOESM2_ESM.xlsx-Table_S3-Unnamed_531

Genes (14): CARD16, CD96, CEACAM6, CIRBP, DENND5B, GADD45B, GORASP2, HAPSTR1, INO80, MYO18A, NBEAL2, RAB29, SRRM4, TMEM50A
Column: 41593_2022_1161_MOESM2_ESM.xlsx-Table_S3-Unnamed_532

Genes (15): CISH, CLDND2, CSNK1G1, DDIT4L, DHX9, DRC9, LYVE1, MPRIP, OIP5, POGZ, RHOB, RPN1, SH3TC2, TOPBP1, ZNF304
Column: 41593_2022_1161_MOESM2_ESM.xlsx-Table_S3-Unnamed_533

Genes (15): BCKDHA, CITED2, DIAPH1, GORASP2, GSTP1, IDH3B, MYH10, NAA15, NFIX, PGR, PLSCR1, RAE1, SH2D1A, SPTBN5, TUBB3
Column: 41593_2022_1161_MOESM2_ESM.xlsx-Table_S3-Unnamed_534

Genes (14): AGAP1, CKB, DNAH10, DUOXA2, EMP1, ICAM2, LRFN3, MTMR4, POMGNT1, SETD5, SOCS3, SYNM, VEZF1, ZNRF3
Column: 41593_2022_1161_MOESM2_ESM.xlsx-Table_S3-Unnamed_535

Genes (15): A2ML1, ACAD11, CKLF, CRKL, DDHD2, DNAH2, DUOXA1, IL10RA, LPXN, LY6G6F, NSMF, POPDC2, ROM1, STAT3, UPP2
Column: 41593_2022_1161_MOESM2_ESM.xlsx-Table_S3-Unnamed_536

Genes (15): CKMT1A, F13A1, FGFRL1, GKAP1, GNB5, HINFP, ICA1, KCNJ6, LEPROTL1, NCAM1, NIPSNAP1, SETBP1, SYCP2, TMEM231, TRDMT1
Column: 41593_2022_1161_MOESM2_ESM.xlsx-Table_S3-Unnamed_537

Genes (15): ADPRHL1, CLCF1, DUSP14, FARP1, LAMC2, LTN1, NEDD4, P4HB, PHF13, PSMG4, SP110, TUBGCP4, VPS13C, WARS1, ZNF618
Column: 41593_2022_1161_MOESM2_ESM.xlsx-Table_S3-Unnamed_538

Genes (15): AKAP12, ATP6V1B1, CACNA1E, CLCN3, CLPX, CX3CL1, EFCAB6, GOSR1, HLA-DRB1, KIRREL3, NEURL1, PHKG2, SSR3, TUBG2, ZNF189
Column: 41593_2022_1161_MOESM2_ESM.xlsx-Table_S3-Unnamed_539

Genes (14): CHRNA2, CLCN4, EGFR, FBP1, GALNT12, GBP4, INPP4B, MED7, NEURL4, PHF21A, SEC24D, STAT5A, TMEM100, UACA
Column: 41593_2022_1161_MOESM2_ESM.xlsx-Table_S3-Unnamed_540

Genes (14): ADORA2A, CLDN10, EIF3G, MED15, MGAT4A, NR2E3, NRXN1, PIK3R2, RAMP2, SEC16B, SP140, TRIM25, UBE2T, ZNF136
Column: 41593_2022_1161_MOESM2_ESM.xlsx-Table_S3-Unnamed_541

Genes (14): ANAPC15, ASAH1, CACNB4, CHSY1, CLDN23, EIF4A1, HLA-DQA2, KCNH2, NRXN2, PDCD10, PEX19, SLC27A3, SRSF11, SUSD3
Column: 41593_2022_1161_MOESM2_ESM.xlsx-Table_S3-Unnamed_542

Genes (13): AHDC1, ARHGAP8, ARHGAP9, CLDN5, ELOVL1, NRXN3, PLA2G15, RHBDF1, STK38L, TMEM165, TRANK1, VIT, ZFAT
Column: 41593_2022_1161_MOESM2_ESM.xlsx-Table_S3-Unnamed_543

Genes (15): AGER, CACNA2D4, CASK, CLEC16A, COL26A1, FABP5, HNF1B, KYNU, LARS2, LRRC4, MPG, MYO9B, NBEA, NXF1, RNF213
Column: 41593_2022_1161_MOESM2_ESM.xlsx-Table_S3-Unnamed_544

Genes (14): ADGRE1, CAPN15, CD248, CERS1, CLEC18C, FLNA, GADD45G, HLTF, ITCH, MOG, NCAN, SLMAP, STAT1, ZDHHC24
Column: 41593_2022_1161_MOESM2_ESM.xlsx-Table_S3-Unnamed_545

Genes (15): ALDH1L2, CASP5, CFLAR, CLEC2B, DNASE1L2, ENPP2, ERCC3, FBXL16, HYCC1, MT1A, NCDN, OTUD6B, TBC1D7, TOGARAM1, UBE2A
Column: 41593_2022_1161_MOESM2_ESM.xlsx-Table_S3-Unnamed_546

Genes (15): ACTN1, BTG1, CDIP1, CLIC1, ELP2, EP400, GPER1, ICAM1, MBOAT7, MLLT3, NF1, RAB8B, RPS4Y1, SEC23A, TBL1XR1
Column: 41593_2022_1161_MOESM2_ESM.xlsx-Table_S3-Unnamed_547

Genes (15): ACTR2, CLIC3, EPHA1, GADD45B, GRIN2A, GYS1, LRRC8C, LTBP1, MOCS2, NRGN, NUP93, PANX1, PIGO, PPP2R5D, TSN
Column: 41593_2022_1161_MOESM2_ESM.xlsx-Table_S3-Unnamed_548

Genes (14): ATXN3, CLEC16A, CLIC4, DPYD, EPHX2, MTFMT, NLGN2, PITX3, PPIL4, RRM1, STK38, SYNGAP1, TIA1, ZBTB8B
Column: 41593_2022_1161_MOESM2_ESM.xlsx-Table_S3-Unnamed_549

Genes (15): CLIP1, CLYBL, COL1A2, DDR1, ELK1, ERP44, HSD11B1, KATNAL1, LIPT1, LUC7L2, MYH11, NLGN3, PTEN, SIT1, TCP11L1
Column: 41593_2022_1161_MOESM2_ESM.xlsx-Table_S3-Unnamed_550

Genes (15): ATRX, CHMP1A, CLIP4, EEF2K, FAM120B, HLA-DRB3, IFITM2, KLF5, LZTS3, NAV1, PRKRA, SIGIRR, SLC27A5, VPS36, ZNF711
Column: 41593_2022_1161_MOESM2_ESM.xlsx-Table_S3-Unnamed_551

Genes (14): CEP104, CLNK, COG7, LIMK2, LRRC41, NAV2, NDUFS8, NIBAN2, PIK3AP1, PRR5, PTPRE, RFC1, SLC12A6, SLC35E2B
Column: 41593_2022_1161_MOESM2_ESM.xlsx-Table_S3-Unnamed_552

Genes (15): CC2D2A, CLTB, FAM177B, GPR85, IKBKG, KIAA0930, LRIG1, NAV3, RAB27A, RNF114, SLC35A2, TMEM219, TOPORS, USP18, WFS1
Column: 41593_2022_1161_MOESM2_ESM.xlsx-Table_S3-Unnamed_553

Genes (12): ABCD1, AKAP13, BCAP31, CLTC, CUL4A, DGKQ, FBN1, GATB, NPAS2, RAB8A, TBC1D10B, TMEM220
Column: 41593_2022_1161_MOESM2_ESM.xlsx-Table_S3-Unnamed_554

Genes (15): ADK, BNIP2, CLU, FBXL19, FCGBP, GLA, LMO2, NGEF, PHF11, PPP1R13L, RNF103, SMS, TATDN2, TESC, TIE1
Column: 41593_2022_1161_MOESM2_ESM.xlsx-Table_S3-Unnamed_555

Genes (15): ARL4C, BCL2L1, CACNA1E, CLYBL, COL11A2, DNMT3B, ENPP2, FTCD, G3BP2, MAPK1, NPTXR, PYCARD, SCARF2, STAMBP, TRIM59
Column: 41593_2022_1161_MOESM2_ESM.xlsx-Table_S3-Unnamed_556

Genes (13): AKTIP, CMPK2, DGKZ, GABRB3, GRM7, HMGXB3, KCNQ2, KIF2A, NTRK2, TALDO1, TBR1, USP46, ZNF654
Column: 41593_2022_1161_MOESM2_ESM.xlsx-Table_S3-Unnamed_557

Genes (14): ASPA, BRF1, CACNA1A, CDH5, CMTM3, DGKI, FMR1, GALNT9, GDPD5, NTRK3, SH3TC1, TBCEL, TOX4, UPB1
Column: 41593_2022_1161_MOESM2_ESM.xlsx-Table_S3-Unnamed_558

Genes (14): CES4A, CMTM7, COL9A1, EP300, GCN1, MLH3, NAE1, NISCH, PPP1CA, RABL3, RBFA, SCRN3, SEZ6L, SNRPB
Column: 41593_2022_1161_MOESM2_ESM.xlsx-Table_S3-Unnamed_559

Genes (15): AKT1S1, CDK9, CNDP1, DPEP2, FLNB, GLRA2, GLRB, GRM2, HSPG2, LRFN2, NFIC, RTCB, SECISBP2, SMIM13, UPF3B
Column: 41593_2022_1161_MOESM2_ESM.xlsx-Table_S3-Unnamed_560

Genes (14): ADAM23, BEX2, BPGM, CCL3, CNGA3, GOLGA4, INS, KCNB1, KLHL28, NFIX, NID1, SAMHD1, SLC25A15, SLC7A6
Column: 41593_2022_1161_MOESM2_ESM.xlsx-Table_S3-Unnamed_561

Genes (15): CCDC86, CD276, CNIH3, GPRASP1, ITGA4, NSD1, NXPH3, PMFBP1, PRELID2, PSD, STK25, STX1B, TTBK2, TTC28, UGT2B11
Column: 41593_2022_1161_MOESM2_ESM.xlsx-Table_S3-Unnamed_562

Genes (13): ATP6V1A, CLEC3A, CNKSR2, DNASE2, FANCE, FNTA, GTF3C1, HCFC2, NCOR1, OLFM1, PEX3, PPM1J, PTER
Column: 41593_2022_1161_MOESM2_ESM.xlsx-Table_S3-Unnamed_563

Genes (14): ATP2C1, BIN2, CNN3, GABRA1, GOLT1A, GYPE, IMMP2L, LMNA, MAS1, NCOR2, PTPN18, RMI2, SGSM2, TAF1C
Column: 41593_2022_1161_MOESM2_ESM.xlsx-Table_S3-Unnamed_564

Genes (15): BTN3A1, CCND3, CNNM1, COX4I1, FASTKD5, FMNL2, FOXN3, HDAC9, HIP1, HIVEP2, LPCAT4, NCOA1, PPT1, SLC8B1, SMARCA4
Column: 41593_2022_1161_MOESM2_ESM.xlsx-Table_S3-Unnamed_565

Genes (13): CAPNS1, CAPRIN2, CHDH, CNOT1, DEPTOR, FBXO31, HERC1, IFT46, NCOA2, PCDH12, PLCB3, SLC9A6, TRPS1
Column: 41593_2022_1161_MOESM2_ESM.xlsx-Table_S3-Unnamed_566

Genes (14): ASB7, CD4, CNOT3, CPAP, HMBS, KCTD13, LIAT1, MCTP2, NCOA6, PDIA5, PPIP5K2, SETD5, TAGLN3, ZBTB38
Column: 41593_2022_1161_MOESM2_ESM.xlsx-Table_S3-Unnamed_567

Genes (15): ADM, ANXA6, CNOT4, GLRX, HMGXB3, IGSF3, NAA10, NFYC, NRIP1, SGSM2, SLC37A4, TM7SF3, TMEM135, TRERF1, WNT1
Column: 41593_2022_1161_MOESM2_ESM.xlsx-Table_S3-Unnamed_568

Genes (13): ALOX15, CNOT6L, COL18A1, CRBN, DNAJC21, HNRNPUL1, MICU1, NEMF, NR2F1, NUDT11, PSME4, SLC35H1, TIPARP
Column: 41593_2022_1161_MOESM2_ESM.xlsx-Table_S3-Unnamed_569

Genes (15): ARFGAP2, BTN3A3, CLIP1, CNPY3, DOCK8, GRIK3, HRH2, ID3, MAOB, MMP16, NDUFS1, NLRP1, NUP98, PSMB2, TMEM123
Column: 41593_2022_1161_MOESM2_ESM.xlsx-Table_S3-Unnamed_570

Genes (13): AARS1, ABCG1, CNR1, DHX36, DYRK4, EZH2, FBXO39, HSD3B1, MED15, MPG, PLXDC1, SGSM2, TENM2
Column: 41593_2022_1161_MOESM2_ESM.xlsx-Table_S3-Unnamed_571

Genes (12): ALDH4A1, ANKRD44, ARHGEF15, CNST, EPG5, ESR2, GRM1, HSPA4, MAP3K5, RIMKLA, SPON1, TASL
Column: 41593_2022_1161_MOESM2_ESM.xlsx-Table_S3-Unnamed_572

Genes (14): ADK, APOBEC3B, CNTFR, DHRS3, DNAH9, GFPT2, ICA1, JAK3, PIGA, SLC11A1, SUPV3L1, TENM4, TRAF2, WNT10A
Column: 41593_2022_1161_MOESM2_ESM.xlsx-Table_S3-Unnamed_573

Genes (13): AGL, CNTN4, IFIH1, NEXN, NOS2, OLFM1, PRKG1, PRX, RHPN2, RPL30, SETBP1, SNRPC, ZNF90
Column: 41593_2022_1161_MOESM2_ESM.xlsx-Table_S3-Unnamed_574

Genes (14): AIF1, CNTNAP2, EIF3E, HOXC4, IFNA4, KRAS, LARP6, MAN1C1, OXR1, RAB6A, RASEF, RHEB, SRRM2, TNFAIP1
Column: 41593_2022_1161_MOESM2_ESM.xlsx-Table_S3-Unnamed_575

Genes (14): AP4B1, ASB6, COBLL1, DLGAP2, ELP1, GCK, MAML2, MAP3K10, MYO18A, OGDH, PIM2, RSAD2, SECTM1, TBCD
Column: 41593_2022_1161_MOESM2_ESM.xlsx-Table_S3-Unnamed_576

Genes (14): ANKMY2, CLP1, COG4, DCUN1D2, H2AX, ISY1, NAB1, PAK6, SOCS1, SOX3, TOP2A, TP53I13, TRANK1, UBQLN1
Column: 41593_2022_1161_MOESM2_ESM.xlsx-Table_S3-Unnamed_577

Genes (14): AP3S2, ATP2B4, CELF1, COL12A1, GIT1, INIP, ITGA7, MAGI2, NYX, PGAM2, POMP, PTCH1, RAB15, SLCO4A1
Column: 41593_2022_1161_MOESM2_ESM.xlsx-Table_S3-Unnamed_578

Genes (14): C1orf115, COL15A1, CRAT, ETFA, IGFBP7, ITPR1, PEG3, PLAUR, RANBP6, SHMT1, SIGIRR, SSH2, TRMT1L, YY1
Column: 41593_2022_1161_MOESM2_ESM.xlsx-Table_S3-Unnamed_579

Genes (14): ANP32B, BRME1, CHMP1A, COL20A1, CSNK1E, DOCK11, JUP, MAP4K5, PARP9, PCNX1, PPP1R1B, SH2D5, SQOR, SRCIN1
Column: 41593_2022_1161_MOESM2_ESM.xlsx-Table_S3-Unnamed_580

Genes (14): ACTR3C, C3AR1, COL24A1, COQ5, CSNK1A1, DPP3, ERBB2, KCNC1, NPHP1, OTOGL, PCNX2, PNMA5, PNPO, RNF6
Column: 41593_2022_1161_MOESM2_ESM.xlsx-Table_S3-Unnamed_581

Genes (14): ABCB9, BICRAL, CBS, COL25A1, GREM2, KMT5B, KRT25, PCNX3, PRR3, RCBTB2, SHFL, TPSB2, TUFT1, UGDH
Column: 41593_2022_1161_MOESM2_ESM.xlsx-Table_S3-Unnamed_582

Genes (14): ANKRD11, COL4A1, DPP7, DSE, DUSP9, KRT20, MED27, PER1, PEX12, PPP1R26, PTGER4, SMPD3, STX4, YEATS4
Column: 41593_2022_1161_MOESM2_ESM.xlsx-Table_S3-Unnamed_583

Genes (13): COL6A1, DENND2B, ELAPOR1, GPN2, GSS, HLA-E, KRT15, LGALS3, MAFG, MSS51, PIGA, PPARGC1A, SMTN
Column: 41593_2022_1161_MOESM2_ESM.xlsx-Table_S3-Unnamed_584

Genes (12): AIPL1, CFAP74, COL7A1, EFTUD2, EMILIN1, GIMAP8, HAX1, MRC2, NIPBL, NRSN2, PHACTR1, SHPK
Column: 41593_2022_1161_MOESM2_ESM.xlsx-Table_S3-Unnamed_585

Genes (14): ANKRD22, BRAF, CLDN1, COMMD2, KDM5A, KIF18A, LYRM1, NADK2, NSF, PF4, PTEN, SP2, TAFA1, ZNF276
Column: 41593_2022_1161_MOESM2_ESM.xlsx-Table_S3-Unnamed_586

Genes (14): ALPK1, BEST1, COMMD4, CSRNP2, GCH1, KCNK9, KIRREL2, MAB21L2, MARVELD1, MGAT4A, PI4KA, R3HDM2, RPSA, SPAG9
Column: 41593_2022_1161_MOESM2_ESM.xlsx-Table_S3-Unnamed_587

Genes (14): ARRDC3, CA10, CLDN5, COMMD6, CTSL, KLHL17, LAMB3, MCCC2, MEGF10, NEU1, PIGQ, PLAGL2, PNP, SIK1
Column: 41593_2022_1161_MOESM2_ESM.xlsx-Table_S3-Unnamed_588

Genes (14): ADAM8, CA8, COMT, FAM216A, HMGA1, LIX1, MFF, MUS81, N4BP3, PDK1, PITPNM1, THEMIS2, TSPOAP1, WDR91
Column: 41593_2022_1161_MOESM2_ESM.xlsx-Table_S3-Unnamed_589

Genes (12): ADGRL2, COPG1, ELAC2, GALNT7, IRAK3, KEAP1, LPAR2, MRC2, PITPNM2, PQBP1, PRSS23, PTP4A1
Column: 41593_2022_1161_MOESM2_ESM.xlsx-Table_S3-Unnamed_590

Genes (12): COPG2, DAPK1, DHX34, FKRP, GRIN2A, LRRC31, OSBPL3, PCK2, PIP5K1B, PREX1, TANC2, ZMYM3
Column: 41593_2022_1161_MOESM2_ESM.xlsx-Table_S3-Unnamed_591

Genes (14): AFG3L2, ARK2C, CLN8, CORO6, DLK2, DNAJB6, DNAJC15, HDGF, IFT56, KCNH6, LRRC40, PREX2, TWIST1, WDR37
Column: 41593_2022_1161_MOESM2_ESM.xlsx-Table_S3-Unnamed_592

Genes (14): ARHGEF1, BST2, CCDC47, CDKN2C, CENPV, CORT, LVRN, PIP5K1C, PLA2G15, RAB21, SF3B3, SYNE1, TRMT10A, ZNF132
Column: 41593_2022_1161_MOESM2_ESM.xlsx-Table_S3-Unnamed_593

Genes (14): CCDC50, COX19, FGL2, HAUS8, IRF2, KCNN4, LZTR1, NHERF1, OBSL1, PDE2A, RELL2, SCN2A, SKIC3, TADA2A
Column: 41593_2022_1161_MOESM2_ESM.xlsx-Table_S3-Unnamed_594

Genes (13): BDP1, BOP1, CLSTN3, EMC8, FFAR3, FGF11, LLGL2, MAPK13, PDE4B, PPARGC1B, RIMS3, SMARCA2, TMEM169
Column: 41593_2022_1161_MOESM2_ESM.xlsx-Table_S3-Unnamed_595

Genes (14): BACH2, CACNG1, CCL23, COX6A2, ENPP6, FLNA, HSPA1L, IL1RAP, MBNL1, OLIG1, PDE10A, PDE8B, TMEM132E, TNRC6C
Column: 41593_2022_1161_MOESM2_ESM.xlsx-Table_S3-Unnamed_596

Genes (13): C2orf76, CBX8, CD84, COX7A1, INPPL1, MCOLN3, PACSIN2, PC, PFKM, PLAGL2, RARB, TFF3, TPD52L2
Column: 41593_2022_1161_MOESM2_ESM.xlsx-Table_S3-Unnamed_597

Genes (14): BAIAP2, BBS7, CP, CRB2, FXYD6, GDI2, IL27, LPCAT1, MPO, PACS1, PARD3, RARB, UNG, WNT3
Column: 41593_2022_1161_MOESM2_ESM.xlsx-Table_S3-Unnamed_598

Genes (13): COX15, CPA1, FYB1, KCTD3, MGST3, MMAB, MUC17, MYADML2, NFE2L3, PACS2, PRORP, SDC2, SFXN5
Column: 41593_2022_1161_MOESM2_ESM.xlsx-Table_S3-Unnamed_599

Genes (14): ALDH1A1, ARTN, CLTCL1, CPA2, FN3KRP, KIF21B, KLHL40, MAPK8IP3, MID1, MUC2, PGM2L1, RAB39B, SEMA4F, TAB2
Column: 41593_2022_1161_MOESM2_ESM.xlsx-Table_S3-Unnamed_600

Genes (14): ATP5PO, CD55, CPEB2, DDIAS, FAM81A, GCH1, GPR179, MTHFR, MUC4, MYO18A, NANP, PIKFYVE, RERE, SMAD7
Column: 41593_2022_1161_MOESM2_ESM.xlsx-Table_S3-Unnamed_601

Genes (13): ATOSB, CHST14, CPLX1, HMGCL, IKBKB, IL17RB, MUC5B, PDZK1IP1, PLCB1, REEP6, SNRNP200, SOX13, ZNF532
Column: 41593_2022_1161_MOESM2_ESM.xlsx-Table_S3-Unnamed_602

Genes (14): ASAP2, CPLX2, DDX42, ERCC6, GABPB1, LRP2BP, MARCKSL1, MYO9B, PEX2, PLCH2, SANBR, SIRPA, VPS11, ZNF407
Column: 41593_2022_1161_MOESM2_ESM.xlsx-Table_S3-Unnamed_603

Genes (14): AP3D1, CCDC170, CDH11, CEACAM4, CPNE3, EHMT2, GRB10, KPNA5, NAGLU, NCOR1, OXTR, PLD3, RIPOR2, TGIF1
Column: 41593_2022_1161_MOESM2_ESM.xlsx-Table_S3-Unnamed_604

Genes (13): COL6A6, COPS3, CPSF1, MMP19, NEB, PGS1, PHYHIP, PIM1, PROP1, SLC2A12, SUN1, WDR73, ZNF77
Column: 41593_2022_1161_MOESM2_ESM.xlsx-Table_S3-Unnamed_605

Genes (14): ABCC3, CPZ, HSPH1, KRT7, NEK10, NUP133, NXN, PAX6, PCLO, PNRC2, POLR2H, TBXA2R, TNIK, TRAPPC6B
Column: 41593_2022_1161_MOESM2_ESM.xlsx-Table_S3-Unnamed_606

Genes (14): ARL6IP1, CHST3, CR2, DOCK6, LTN1, MED8, METTL18, NCKAP1L, NKAIN1, NR1H3, OR52E6, PEX10, PKP4, SAFB2
Column: 41593_2022_1161_MOESM2_ESM.xlsx-Table_S3-Unnamed_607

Genes (13): ADAR, ADGRE1, BCS1L, CAT, CREBBP, GAN, HGF, HMG20B, OR5M9, PLPPR4, PRSS53, PSTK, TWIST1
Column: 41593_2022_1161_MOESM2_ESM.xlsx-Table_S3-Unnamed_608

Genes (12): ARSB, CGAS, CRH, EVI5L, HAUS3, NDUFAF6, NR0B1, PAFAH1B2, PSD, PSME3, RHCG, RPE
Column: 41593_2022_1161_MOESM2_ESM.xlsx-Table_S3-Unnamed_609

Genes (13): ADAMTS10, CRHR1, CXCL12, IGSF9B, IKBKB, KIZ, PAOX, PCGF2, PHLDB1, POLR1F, RASA2, TCEAL9, UBE2H
Column: 41593_2022_1161_MOESM2_ESM.xlsx-Table_S3-Unnamed_610

Genes (14): CROCC, CYB5R4, HOXD1, LEPROT, MX1, PDGFD, PLXNA1, PNPLA7, RMND1, SLC29A3, ST3GAL5, TAB1, TAF4, ZNF426
Column: 41593_2022_1161_MOESM2_ESM.xlsx-Table_S3-Unnamed_611

Genes (14): ANO5, CCR3, CCS, CD22, COL6A2, CRY1, DAPK1, DGKG, FAM228A, FARSA, PDLIM1, PLXNA2, ROR2, SP100
Column: 41593_2022_1161_MOESM2_ESM.xlsx-Table_S3-Unnamed_612

Genes (14): APOBEC3D, CRYBA1, FRAT2, GOLGA6A, GPR137B, IER2, MPP1, PEPD, PEX5L, PLXNA4, SPINK5, TRIM2, WDFY4, ZNF684
Column: 41593_2022_1161_MOESM2_ESM.xlsx-Table_S3-Unnamed_613

Genes (13): AP1G2, CRYM, EIF2AK1, EML3, HACL2, IL2RG, INPP5A, NGLY1, PCBP4, PCSK5, PFKM, PLXNB1, STT3A
Column: 41593_2022_1161_MOESM2_ESM.xlsx-Table_S3-Unnamed_614

Genes (14): CIDEA, CRYZ, MOSPD2, NINL, PIK3R2, PLXND1, PRPS1, RXRA, SC5D, SEC14L5, SLC4A4, TBK1, WIZ, ZNF454
Column: 41593_2022_1161_MOESM2_ESM.xlsx-Table_S3-Unnamed_615

Genes (14): ALMS1, CLEC2B, DRC8, GLRA2, HAUS8, KIF17, NOL8, PKD1, PLD5, SOX13, TRAF1, VAMP3, YBX3, ZNF821
Column: 41593_2022_1161_MOESM2_ESM.xlsx-Table_S3-Unnamed_616

Genes (14): ADAMTSL1, CAMTA1, CBX8, CD22, CIC, CSDC2, GATAD2B, GTPBP3, ID2, MNT, PIWIL2, PLEKHA4, POLR2A, RASAL3
Column: 41593_2022_1161_MOESM2_ESM.xlsx-Table_S3-Unnamed_617

Genes (14): CACNA2D2, CCDC86, CSDE1, IMMP2L, KCNT1, NDRG4, PAFAH2, PEX10, PLEC, PM20D1, RHO, SIRPG, SLC11A1, UNC13A
Column: 41593_2022_1161_MOESM2_ESM.xlsx-Table_S3-Unnamed_618

Genes (13): AKAP6, CDKN1A, CNPY4, FPR2, GTF2B, KCNIP3, KCNMA1, KCNT1, KXD1, LRSAM1, MEA1, POU3F4, WDR73
Column: 41593_2022_1161_MOESM2_ESM.xlsx-Table_S3-Unnamed_619

Genes (14): ACO1, ATP8B4, CSMD1, ENO2, FCGR2A, FNDC5, GABRB3, KCNQ2, LAMC3, PPRC1, PRPF40A, TENT5B, TGM2, ZNF536
Column: 41593_2022_1161_MOESM2_ESM.xlsx-Table_S3-Unnamed_620

Genes (14): CSMD2, DDX3Y, KAZN, KCNQ3, MECP2, NAALADL1, OXA1L, PHYHIPL, PLXNA2, PRAMEF12, SFRP4, TRIP10, ZNF607, ZNF766
Column: 41593_2022_1161_MOESM2_ESM.xlsx-Table_S3-Unnamed_621

Genes (13): CETP, CREB5, CSMD3, CSRNP1, FAR1, GABPA, GABRE, GP9, HSD11B2, KCNB1, MED29, NAGLU, PROS1
Column: 41593_2022_1161_MOESM2_ESM.xlsx-Table_S3-Unnamed_622

Genes (14): CSNK1G1, CUL3, DCAKD, FUNDC1, GTF3C3, KCND2, LHX2, LTA4H, NDUFS7, PTPRM, SH3BP4, SHKBP1, TNNI2, TUBGCP6
Column: 41593_2022_1161_MOESM2_ESM.xlsx-Table_S3-Unnamed_623

Genes (13): AXL, CSRP2, CYC1, EPHB4, KCNC3, MET, PXDN, SPICE1, STIMATE, TBL1X, TERT, THAP2, ZNF223
Column: 41593_2022_1161_MOESM2_ESM.xlsx-Table_S3-Unnamed_624

Genes (13): CD44, CST3, ERF, GPM6A, GPR34, KCNA2, NENF, NPRL2, P4HB, PYHIN1, SC5D, SLC52A1, VAT1
Column: 41593_2022_1161_MOESM2_ESM.xlsx-Table_S3-Unnamed_625

Genes (13): ANKH, ATP6V1A, CASP5, CHORDC1, CIC, CST5, JOSD1, KANK1, KCNH1, MCOLN1, NMI, NUPR1, RBM27
Column: 41593_2022_1161_MOESM2_ESM.xlsx-Table_S3-Unnamed_626

Genes (14): CDS2, CST9, DYRK1A, FEM1B, KCNH3, MAP2K2, MARK4, MRPL47, NHERF2, PEX6, RDH8, SIX3, SRSF2, TRIM5
Column: 41593_2022_1161_MOESM2_ESM.xlsx-Table_S3-Unnamed_627

Genes (14): ACAA2, ALDH16A1, ARAP2, CBR4, CDKN1A, CSTA, IMPA2, KCNH7, NDST2, RETN, TKTL1, TOR2A, TRAK2, WDR45B
Column: 41593_2022_1161_MOESM2_ESM.xlsx-Table_S3-Unnamed_628

Genes (14): CDH15, CIAPIN1, CSTF2T, GLRA1, HNMT, LGALS1, PIP5K1A, PJA2, RFWD3, SV2B, TRIM32, TSKS, USP25, ZNF548
Column: 41593_2022_1161_MOESM2_ESM.xlsx-Table_S3-Unnamed_629

Genes (14): ACO2, ATP1A1, CTBP1, FAM20C, GNG7, HNF1A, MAZ, MYOM1, PRICKLE2, RHOT2, SGSM3, SHANK1, SSH3, TCEA3
Column: 41593_2022_1161_MOESM2_ESM.xlsx-Table_S3-Unnamed_630

Genes (13): ABCC8, COQ7, CTF1, GNPTG, ITGAE, LDHA, LENG1, MAPK14, PRR12, RIC8A, SDC3, TLE4, UHRF2
Column: 41593_2022_1161_MOESM2_ESM.xlsx-Table_S3-Unnamed_631

Genes (14): ACVR1B, ATXN7L3B, BROX, BRSK1, CASP6, CTH, GMPS, MECP2, MSRB2, PLEKHG3, PSAP, RNPEPL1, SFSWAP, TWNK
Column: 41593_2022_1161_MOESM2_ESM.xlsx-Table_S3-Unnamed_632

Genes (12): CTNNA2, KPNB1, MYO1G, NUCB1, PRKCB, PRX, RAPSN, RGS7, RPL21, SWT1, TMEM184B, ZNF551
Column: 41593_2022_1161_MOESM2_ESM.xlsx-Table_S3-Unnamed_633

Genes (14): ARTN, CTNNA3, DENND4A, EGFL8, ELMO3, EOGT, FSTL3, GABRQ, PANX2, PGK1, PRKCE, RPS6KB2, TAF1D, ZBTB45
Column: 41593_2022_1161_MOESM2_ESM.xlsx-Table_S3-Unnamed_634

Genes (14): ARG1, ASF1B, CHMP2A, CRY2, CTNNAL1, EXOSC5, FGR, GADD45B, HGD, NAGA, PRKCG, SBF2, TRAF3IP3, ZNF33A
Column: 41593_2022_1161_MOESM2_ESM.xlsx-Table_S3-Unnamed_635

Genes (14): ACY1, CDK5RAP3, CTNNB1, GLTP, GOLGA3, GYG1, HABP4, MGME1, OCRL, PIGK, PRKACB, SDHA, STXBP1, TMED10
Column: 41593_2022_1161_MOESM2_ESM.xlsx-Table_S3-Unnamed_636

Genes (14): CTNND2, GTPBP3, IPCEF1, ITPKC, LLGL2, PPP1R9B, SEC24D, SETD2, SGCD, SLC45A2, SPARC, SPART, TSC2, ZNF133
Column: 41593_2022_1161_MOESM2_ESM.xlsx-Table_S3-Unnamed_637

Genes (13): ABHD12, ADH5, CDK5, CTSA, E2F1, HSD17B4, LILRA4, NRL, PPM1E, PTCHD1, SAMD9L, SF1, ZNF211
Column: 41593_2022_1161_MOESM2_ESM.xlsx-Table_S3-Unnamed_638

Genes (12): ACSL4, CCL23, CDADC1, CTSD, DUSP15, ELMOD2, LPL, ME1, MORC2, PNISR, PPP2R1A, RAE1
Column: 41593_2022_1161_MOESM2_ESM.xlsx-Table_S3-Unnamed_639

Genes (14): ASXL1, CTSH, DHCR7, JAKMIP1, KDSR, LNP1, MED12, MPPE1, MYC, NANOS1, PPP2R2C, SH3RF3, SRRM2, TUBG1
Column: 41593_2022_1161_MOESM2_ESM.xlsx-Table_S3-Unnamed_640

Genes (14): AK4, ARF1, CCDC9B, CTSZ, DPAGT1, GRAP, KLHDC7B, MVK, PPP2R5B, SDC3, SLC25A29, SNTA1, TENM2, TMEM40
Column: 41593_2022_1161_MOESM2_ESM.xlsx-Table_S3-Unnamed_641

Genes (14): ADAM8, AGTR2, ARHGEF40, B9D1, C8orf82, CCL4, CTTNBP2, DHRS7, LYRM1, MYH7B, NELFA, PPP3CA, SCYL2, SLC2A10
Column: 41593_2022_1161_MOESM2_ESM.xlsx-Table_S3-Unnamed_642

Genes (14): AMOT, CC2D2A, CUBN, HSD17B14, IKBKB, KDM5B, PTPN11, SACK1C, SCRIB, SERAC1, SLC4A2, SMAD3, SRP54, SYVN1
Column: 41593_2022_1161_MOESM2_ESM.xlsx-Table_S3-Unnamed_643

Genes (13): CHD1L, CUEDC2, EIF3K, EPB41L1, HTRA2, LARGE1, LDLRAD4, LY6H, MPZL2, ODF2, PTPN5, SLC5A1, TXNDC15
Column: 41593_2022_1161_MOESM2_ESM.xlsx-Table_S3-Unnamed_644

Genes (14): APBB1, CTSH, CUL3, DDIAS, IFT20, LPL, PTPRD, RASA2, SLC35H1, SMAD2, SNAPC4, TGM2, ZBTB40, ZFYVE26
Column: 41593_2022_1161_MOESM2_ESM.xlsx-Table_S3-Unnamed_645

Genes (14): ACOX1, CDK9, CEP57, CUL5, GLB1, PDE10A, PTPN13, PTPRF, RFTN2, SLC16A2, SND1, SULF2, TNFRSF10B, TNXB
Column: 41593_2022_1161_MOESM2_ESM.xlsx-Table_S3-Unnamed_646

Genes (14): ADAM23, ATOH7, CUX1, DPM1, EIF2S3, GPSM2, HSD17B4, PARD3, PTK7, PTPRG, SNX5, SYF2, TAFA2, ZNF512
Column: 41593_2022_1161_MOESM2_ESM.xlsx-Table_S3-Unnamed_647

Paper: PMC9630117 (part 5 of 13)
